Paper: PMC8811986
Gene lists read by software from the paper's tables and supplementary files (Rummagene). Names were converted to human gene symbols, whatever the organism studied; row order is not kept.

Column: 12886_2022_Article_2284.nxml--Genetic_variants
Caption: December 2020. RP was diagnosed according to the guidelines of the Japanese Ophthalmological Society [**1**]  Genetic diagnosis of patients with retinitis pigmentosaEYSUSH2APDE6BRPE65C2orf71MAKPRPF31PROM1NHPH1RHONRLIMPDHTOPORSGenetically unsolved
Genes (11): EYS, MAK, NRL, PCARE, PDE6B, PROM1, PRPF31, RHO, RPE65, TOPORS, USH2A
